Paper: PMC12780969
Source: Rummagene, which extracts columns of genes from supplementary tables. Genes are given as human symbols even where the study used another organism, and not in the table's order.

Column: JDB-18-e70166-s001.xlsx-Supplementary_Table_1-Supplementary_Table_1_Summation_of_TMRGs
Genes (610): GCG, CDC42, HMGCR, SUCLG1, CYP3A4, SORD, SLC1A1, SRF, GABRQ, ACE, CCL27, ENTPD2, SLC2A2, GABRG1, FBXW7, LRRC8D, SLC6A11, MAOB, MOCS3, TP53, ALDH3B2, PER2, MTOR, CYP27A1, IGFBP5, SUOX, PNOC, SLC5A1, FGFR4, CP, PDK2, XBP1, GABRB2, ABCC2, GAD2, TNFRSF21, FABP3, ADO, ATP8B1, GABRA2, CARNS1, SCNN1G, PC, CS, ADA, NR1H2, FMR1, SOAT1, ABCB11, TXN, F2R, PDLIM3, SLC22A1, CLCN3, TRPC6, MS4A6E, PATZ1, PPARA, AMACR, DAO, NLRP12, GABBR1, ALDH3A1, ALOX5, GCK, PON1, CYP2D6, NT5C2, CLPS, ALDH1A3, ODC1, HSPA1A, CDO1, SERPINA1, BAX, ALPL, MMP13, SPESP1, HMOX1, ABCG8, ABCC1, CAV1, NUMA1, STAT5A, SLC6A18, CYP7A1, GPHN, GABRB3, GABRA1, GABRA4, EGF, SMC2, RHO, ALDH1B1, IL1B, ITGA2, SLC6A8, QDPR, GABRB1, SLCO2A1, PRDX1, ADCY1, EDN1, INS, CD1D, BLVRB, SMURF2, SLC27A2, MAPK14, WT1, IGF1, RGS1, NR1H4, CTH, ALDH1L1, MSRB1, APP, PPCS, GUCA2A, LRRC8A, TF, DNM3, GORASP1, SCRN2, CBS, SLCO1B3, LOX, BTD, ATXN1, GAL, ALOX15B, PRKAB1, GFAP, SLCO3A1, CNDP1, RPE65, ACSS2, BIRC5, GABRA5, GTPBP1, LTF, TXNIP, SLC5A2, RCVRN, IL6, UCHL1, CAT, YAP1, GJA1, CCNC, XDH, MOCS2, NR1H3, GARS1, MRGPRD, GPBAR1, C1S, ABCB4, FMO4, LEP, GRM3, CES1, SLC22A8, CD40LG, MYCN, MMP1, FOXA1, MTDH, MYB, GABRP, S1PR2, GRIN2B, YY1, GRK6, PIK3CA, SNCA, CYP2E1, PTEN, KRIT1, GLUD2, OVGP1, SOD1, SLC27A5, ALDH3B1, OPRM1, CASP3, SLCO4A1, PDP1, GHR, MBP, PSAP, NAGLU, F12, PCDH1, GATA4, PLA2G4A, SLC25A17, RAPSN, ENO2, OLR1, KCNQ2, MS4A5, SGK3, SLC27A6, PNLIP, MOCS1, HSD17B4, IL2, SLC51A, NFE2L2, TUG1, KLF2, MSRB2, TGFB1, PLPBP, POMC, GATA1, MAPK8, GGT7, IL17A, SLC38A2, HSP90AA1, SLC4A1, RLBP1, CTNNB1, PARP1, NPY, SLC22A13, HTT, VDR, TNFSF10, GYPE, HSPA8, JUN, GABRG2, DUSP1, NR3C2, HNF4A, CNTN6, LIN28A, GSR, GPR158, GBA1, PRTN3, PLA2G1B, DDAH2, FURIN, TTN, SLC6A1, MAPK1, NOS3, AURKA, SLC16A6, DHRS9, CXCL2, ALOX12, SLC51B, SLC5A6, APOC3, BCL2, BAAT, GABRA6, RGS7, SLCO1B1, SLC1A3, SLC7A5, SLC5A3, PTK2B, CRH, NCOA3, ABCC4, IDO1, NPPA, GLRB, KCNJ11, MAPK10, SLC19A3, ARSH, GABRD, CALB1, PVALB, GOT2, SLC6A13, MAPK3, SLC12A2, SLC7A11, REN, CXCL8, BDNF, FMO3, SLC6A6, CYBB, CHRM3, CYBA, PXDN, KCNQ1, VCL, SCNN1A, CHUK, LDLR, PHGDH, ABCA4, AGT, SLC10A2, CSN1S1, ABCC3, ACKR1, ATP8A1, DPYD, PAH, GAD1, AGXT, DRD1, GAPDH, AKT1, SRC, ERBB4, HOXB7, TRADD, MS4A14, CFL1, SLC38A4, DUSP19, IRS1, PSPH, DRD2, PFN2, GATM, WNK3, ENPP7, FMO1, GGT1, ABCC11, OXTR, LRRC8E, STAT5B, ELANE, INSR, VEGFA, PNPO, NFAT5, GLRA2, TMPRSS15, GLRA1, APRT, GAMT, FYN, SLPI, MAP3K5, NES, SLC22A2, SCARB1, FABP5, NOVA1, TERT, SOX2, F5, NOS2, EZH2, STAT1, RXRA, SLCO2B1, UBC, MS4A7, ZAP70, GET1, ADSL, BBC3, CSAD, ASRGL1, PDX1, ALDH9A1, ABCC8, TP63, AFP, TCF7L2, ABCC10, CHKA, RNASE3, TNFRSF1A, FAAH2, ASPA, PIK3CG, GABRR1, KPNA2, SLC36A1, TJP1, CSMD1, SLCO1C1, UGT1A1, PCSK6, PDXK, RAF1, HPRT1, GADL1, HSF1, CACNA1B, CALM1, AKR1B1, TNF, C19orf12, AGMAT, HMGB1, GABRE, ARL6IP5, SYK, ARG1, TSPO, ADPRH, SIRT1, GABRA3, S100B, GLUD1, CPQ, CREB1, FABP1, ATP2A3, MYLK, HLA-C, SLC3A1, SLC16A1, SLC1A4, TIMP2, KCNK1, GCLC, TRPV1, GJB2, NCF2, CPA6, PRKCZ, SLC35F3, ADIPOQ, FABP6, CFTR, FABP2, GDAP2, PTPN3, SLC8A1, GABRG3, MMP9, RPS27A, LIMK2, CYCS, GGT6, RASSF10, UCP2, DAOA, HSD11B2, CD36, ABCG5, DDC, PPARG, F3, GPT, SST, FGF19, CAST, TRMU, ANXA5, FADD, HP, MPO, PLK1, HSPB1, PIK3CB, F2, GSTP1, ABCB1, POU2F1, CAMK2G, AGER, ALDH2, CCND1, GLUL, FMO5, EPX, KYNU, ARG2, GHRL, UPB1, ITGA5, LRRC8C, UTRN, CEL, OCLN, CHRNA7, GPLD1, PLA2G2A, NOTCH1, SLIT2, FMO2, ACVR1B, CRYAB, PRR15L, ACP1, SLC6A14, SLC9A3, FGFR2, SLC15A1, IGF2, SCN8A, SLC6A12, CCK, PTK2, MCL1, NARS2, FGF2, MSRA, ADCY10, GLS, TIMP1, MMP2, NOTCH3, RNASE1, SOD2, AKR1C4, CASP9, FAAH, ALDH5A1, HSD11B1, LYN, GGT5, DLD, LRRC8B, GTPBP3, SULT2A1, MAPT, MS4A1, STAT3, MUC4, SRD5A1, YOD1, MC4R, APOB, CASP8, IGF2BP2, FOXQ1, MSMB, GLRA3, VDAC1, B2M, SLC27A1, NTS, HSP90B1, SCT, KCNT1, SLCO1A2, TPH1, HPN, TRAF3, OGDH, SCNN1B, TESC, FGF1, IAPP, ALDH3A2, MAP3K21, PTGS2, TEAD1, ALDH7A1, FXYD1, GAST, SLC38A1, MTO1, SERPINF2, EHHADH, CYP7B1, TGM6, SGK1, ALOX15, LPO, EGFR, SOX4, MUC20, TENM4, SLC16A10, IDE, EPO, SREBF1, EGR1, NT5C, CELF1, VIP, COA6, ALB, SLC10A1, AKR1D1, HTR2A, DMD, GRM5, IFNG, IL1A, ITGB1, FAS, SLC22A6, MTARC2, JAK2, CDKN1B, SLC17A5, ABCG2, ABAT, LPL, PIK3R1, NR5A1, ESRRB, APOA1, LRG1, AOX1, SLC22A5, ALDH4A1
